Paper: PMC9600544
Source: Rummagene, which extracts columns of genes from supplementary tables. Genes are given as human symbols even where the study used another organism, and not in the table's order.

Column: diagnostics-12-02563.nxml--No_in
Genes (6): FAU, RPS13, RPS20, RPS21, RPS23, RPS24
